Source: Rummagene, which extracts columns of genes from supplementary tables. Genes are given as human symbols even where the study used another organism, and not in the table's order.

Genes (9): MMP2, MMP9, GAPDH, RALY, HES6, IGF2BP2, DHX9, PECAM1, HEY1
Column: 41420_2023_1459_MOESM1_ESM.docx-3-Antibody_name
Caption: relative high expression level in HCC tissues compared to other testis-specific genes (Supplementary Fig. **S1A, B**)  supplementary data

Paper: PMC10192213
